Paper: PMC3773500
Source: Rummagene, which extracts columns of genes from supplementary tables. Genes are given as human symbols even where the study used another organism, and not in the table's order.

Column: NIHMS494182-supplement-1.pdf-2-HNRNPU
Caption: the data. Data contributors first submit raw MS files (Fig. 1a; database architecture in **Supplementary Fig. 1**)
Genes (55): RPS3, RPL23A, NUCLEOLIN, KRT3, KRT76, H4C15, RPS14, HNRNPH1, RPL13, PKM, HSP90AA1, H1-1, NPM1, UBA52, KRT18, HNRNPU, H1-6, RPS4X, KRT8, RPL7A, GAPDH, HNRNPH2, HNRNPA1, RPS18, HSPD1, HNRNPF, DDX17, H2BC11, RPL23, C1QBP, RPS8, ENO1, HSP90AB1, RPS16, HNRNPD, FLNA, TUBAL3, HNRNPA2B1, RPL4, HNRNPM, RPLP2, DDX5, VIM, H2AC21, SLC25A5, DCD, NONO, KRT13, YBX1, RPL19, H2AX, KRT31, KRT4, RPS25, PRDX1

Column: NIHMS494182-supplement-1.pdf-3-RPS6
Caption: the data. Data contributors first submit raw MS files (Fig. 1a; database architecture in **Supplementary Fig. 1**)
Genes (54): RPL24, RPL17, ATP5F1A, RPL18, RPL6, RPS3A, RBMX, EEF2, SNRPD3, RPL8, MYH9, HNRNPR, SYNCRIP, YBX3, RPS9, PPIA, RPL31, ALYREF, RPL22, RPL7, SLC25A4, H2BC1, RPS27, RPL12, RPL27, RPS10, SRSF3, SRSF7, RPS7, RPS13, DDX3Y, HNRNPL, SLC25A6, SNRPD1, TCP1, DHX9, HNRNPAB, ENO1, PRMT5, RPL11, DDX3X, ATP5F1B, PRDX2, SFPQ, KRT7, RPLP0, CFL1, RPS27L, RPL27A, YWHAE, FUS, HNRNPC, RPS2, RPS19

Column: NIHMS494182-supplement-1.pdf-4-YWHAZ
Caption: the data. Data contributors first submit raw MS files (Fig. 1a; database architecture in **Supplementary Fig. 1**)
Genes (53): EIF4A1, XRCC6, RPL14, SNRPB, CCT2, RPL26L1, RPS24, RPS20, RBMXL1, HNRNPA3, XRCC5, WDR77, RPS15A, SPTBN1, TRIM21, RPS23, PABPC1, EIF4B, TXN, CCT8, RPLP1, HSP90B1, RPL38, STK38, SNRPD2, VCP, EEF1G, RPL3, CCT6A, PCBP2, PCBP1, RPL35, CLTC, PRKDC, FAU, MYL6, RBM10, CCT5, MATR3, CCT3, RPL26, RPS28, PARP1, RPL9, DDX21, THRAP3, RPS17, CCT4, PTBP1, RPS5, ALDOA, SPTAN1, IRS4

Column: NIHMS494182-supplement-1.pdf-5-CCT7
Caption: the data. Data contributors first submit raw MS files (Fig. 1a; database architecture in **Supplementary Fig. 1**)
Genes (56): TAGLN2, STK38L, BCLAF1, RPS12, RCN2, RPL29, EEF1B2, RPL10, HNRNPA0, ILF2, PRPF8, PRDX4, EFTUD2, DHX15, YWHAQ, KPNB1, RPL13A, CLNS1A, RPS26, H3C1, MYL12B, CFL2, TRIM28, RPL15, ILF3, LDHB, RBM39, FLNB, ENO2, RPS11, CKB, KPNA2, SERBP1, RPL5, ENO3, SRSF1, KIF11, LUC7L2, H3C15, MYL12A, TAF15, SUB1, SRSF2, FBL, RPL21, EIF4A2, SF3B1, SF3B3, RAN, HNRNPDL, CALM2, YWHAB, FASN, PRPF31, RPSA, CAD

Column: NIHMS494182-supplement-1.pdf-7-KRT5
Caption: the data. Data contributors first submit raw MS files (Fig. 1a; database architecture in **Supplementary Fig. 1**)
Genes (55): H2AC7, UBC, HNRNPA2B1, HNRNPH1, H2AC6, KRT16, YBX1, PRDX1, H2AC13, DDX5, HNRNPU, H2AJ, TUBB1, KRT13, H2AC11, HNRNPK, H2AC4, H2AC25, H2AC17, RPS14, KRT27, GAPDH, PKM, RPS27A, HNRNPH2, KRT15, HNRNPA1L2, HSP90AB1, RPS3, NPM1, H2AC18, KRT14, RPS18, KRT17, HNRNPA1, KRT19, H2AC15, VIM, UBA52, H2AC8, H2AC14, UBB, H2AC20, KRT18, H2AC16, KRT76, H2AZ1, NUCLEOLIN, KRT75, KRT25, HSP90AA1, H2AZ2, H2AC19, H2AC12, KRT79

Column: NIHMS494182-supplement-1.pdf-8-RPL23
Caption: the data. Data contributors first submit raw MS files (Fig. 1a; database architecture in **Supplementary Fig. 1**)
Genes (48): H4C1, H2AC21, RPL13, H2BC5, H4C15, KRT8, H4C6, H4C8, H2BC15, H2BC17, HNRNPF, H2AC1, H2BC12, C1QBP, H4C2, H1-1, H4C14, H2BC14, H4C5, RPL23A, FLNA, H1-6, H2BC21, H2BC18, H4C4, H2AX, RPS4X, H2BC3, TUBAL3, RPS8, H4C9, H4C12, H2BC11, ENO1, H4C11, HSPD1, KRT24, SLC25A5, H4C16, KRT4, H4C3, H4C13, RPLP2, H2BC9, DDX17, H2BC26, HNRNPM, H2BC13

Column: NIHMS494182-supplement-1.pdf-9-DCD
Caption: the data. Data contributors first submit raw MS files (Fig. 1a; database architecture in **Supplementary Fig. 1**)
Genes (54): RPS3A, MYH9, KRT38, RPL12, CFL1, RPS7, RPL11, DHX9, ALB, SYNCRIP, PRMT5, RPL7A, KRT31, RPL4, KRT26, RPS2, DDX3Y, RPS16, RPL18, DDX3X, NONO, SLC25A6, RPL19, SNRPD1, PPIA, YBX3, ATP5F1A, YBX2, ATP5F1B, HNRNPL, SRSF3, RPS25, SLC25A4, RPL7, EEF2, RPL22, HNRNPD, KRT36, RPL17, RPS27, KRT35, SFPQ, HNRNPAB, RPLP0, KRT33B, KRT3, KRT37, RPS19, RPL27A, KRT32, RPS10, PRDX2, RPL24, RPS6

Column: NIHMS494182-supplement-1.pdf-10-FUS
Caption: the data. Data contributors first submit raw MS files (Fig. 1a; database architecture in **Supplementary Fig. 1**)
Genes (56): H2BC1, MATR3, ALDOA, ALYREF, YWHAZ, SRSF7, YWHAE, TRIM21, PARP1, CLTC, RPL27, SNRPD3, STK38, SNRPD2, RPL31, MYL6, HNRNPC, PRPH, RPS13, RPL29, PCBP1, HSP90B1, RPLP1, HNRNPR, RPS24, PABPC1, RPS27L, RPL6, CCT2, SNRPB, CCT8, RPS17, CCT5, CCT6A, THRAP3, EEF1G, CCT4, RPS20, RBMX, RBM10, RPL35, PCBP2, TCP1, SPTAN1, SPTBN1, TXN, WDR77, SNRPN, SLC25A31, HNRNPA3, RPS28, DDX21, EIF4A1, XRCC5, RPS15A, RPL8
